Gene lists read by software from the paper's tables and supplementary files (Rummagene). Names were converted to human gene symbols, whatever the organism studied; row order is not kept.

Genes (43): AKT3, BCR, CDC42BPB, CDK2, CDK7, CERT1, CSK, CSNK1A1L, CSNK1G1, CSNK1G2, DYRK3, EGFR, EPHA1, EPHA7, EPHB2, EPHB3, FER, FES, INSR, IRAK4, LATS1, MAP2K3, MAP3K11, MAP3K2, MAP3K3, MAP4K2, MAP4K5, NEK7, NUAK2, PFKP, PKN1, PRKAG1, PRKAG2, PRKD1, PRKD2, PRKD3, RIOK1, RPS6KA4, SMG1, STK3, SYK, TNIK, TSSK2
Column: v1.xml-Table_1-kinases

Paper: PMC9357193
